Paper: PMC9248886
Gene lists read by software from the paper's tables and supplementary files (Rummagene). Names were converted to human gene symbols, whatever the organism studied; row order is not kept.

Column: supp_gr.276521.121_Supplemental_Data_S1.xlsx-cytokine_variable_info-Supplemental_Data_S1_All_exposome_and_internal_multi-omics_data_used_in_this_study; supp_gr.276521.121_Supplemental_Data_S9.xlsx-Cytokine-Supplemental_Data_S9_The_contributions_of_the_exposome_on_blood_tests_and_cytokines
Caption: Supplemental Material
Genes (49): IL1A IL4 TGFA IL2 IL31 FASLG CCL7 IL21 HGF NGF TNF CSF1 LIF CSF2 CSF3 IFNB1 IL18 CCL5 CXCL8 IL22 IFNG IL5 TGFB1 IL1B CXCL9 IL10 CD40LG SERPINE1 CCL4 IL7 ICAM1 VEGFA VCAM1 IL6 EGF IL17F LTA CCL3 FGF2 CCL2 KITLG VEGFD IL13 TNFSF10 IL15 IL9 IL27 BDNF IL17A

Column: supp_gr.276521.121_Supplemental_Data_S1.xlsx-proteome_variable_info-protein_id
Caption: Supplemental Material
Genes (240): TLN1 BCHE FGB CETP HBB CD14 COMP SERPINF1 FN1 C5 SERPINA5 SELENOP GP1BA TPM4 APOM FBLN1 IGF2 IGLL5 SERPINA3 C1RL INHBC ITIH4 VCL NPHP3 CNDP1 APOC2 FCN2 HNRNPM ACTA1 PROC SERPINA1 CRISP3 FLNA LUM THBS1 PROZ AFG3L2 APOA4 FGA MAP4 PI16 ALB APOL1 FCN3 GPLD1 F2 SH3GL3 SERPIND1 SCP2 IL1RAP C1QC OLFM1 PRG4 PZP HGFAC IGF2R HBA1 KRT17 ACAA2 BTD SAA4 CAPZB APOC1 MAN2B2 F13A1 C1QB GSN COL6A3 CA1 NCAM1 AMBP ENO1 F7 ARHGAP19 APOA2 TF C4B TGFBI MASP2 ADGRF5 C6 MTHFD1 SHBG F9 SELL DYNC1H1 COLEC11 CAMP CFH CTTNBP2 MBL2 AFM B2M MMRN1 ITIH3 C4A A2M AHSG ATP11B IGFALS ACTBL2 CFHR5 PLG CFHR2 PON1 KLKB1 CDHR5 F5 KNG1 PCOLCE CEP290 APOC3 C7 F13B LPA MASP1 VWF APOD SERPINA4 APOB CDK5RAP2 VTN C2 PSTK CFI CST3 ADIPOQ ITIH2 TYMP APOA1 CD5L PCYOX1 LYVE1 ECM1 CLU PGLYRP2 CFP MGP AZGP1 ABCF1 LCAT APOC4 C8B C1QA LRG1 SAA1 FERMT3 GAPDH LYZ C1S ATRN C8G TTR FRMPD1 ZNF10 SERPING1 TTN MYH7 F11 CPN2 SERPINA7 HPR C9 ORM2 LCP1 CLEC3B FGG TFRC HP ORM1 INPP5E EFEMP1 HBD MST1 PPBP C8A CFB A1BG ITIH1 LGALS3BP DBH APOE MSN FAM161B CFD HABP2 LBP SLFN11 SERPINC1 ATP5F1A MCAM VASN ILK SCLT1 DSP PRDX2 IGFBP3 FETUB F10 CFHR4 PROS1 SERPINF2 LDHB MYBPC2 TAGLN2 RYR2 F12 APCS SERPINA6 PIGR APOF SAA2 PFN1 NUP205 AGT JCHAIN HRG GC CFHR1 ASS1 HPX FAM3C CPB2 GPX3 CPN1 C1R GP5 PF4 SERPINA10 C3 RBP4 CP FCGBP APOH C4BPA MYH9 PLTP PON3 PTPRC C4BPB
